Paper: PMC11988518
Gene lists read by software from the paper's tables and supplementary files (Rummagene). Names were converted to human gene symbols, whatever the organism studied; row order is not kept.

Column: ijms-26-03103.nxml-Table_3-TLRs
Genes (10): TLR10, TLR6, TLR1, TLR9, TLR5, TLR2, TLR4, TLR3, TLR7, TLR8
